Gene lists read by software from the paper's tables and supplementary files (Rummagene). Names were converted to human gene symbols, whatever the organism studied; row order is not kept.

Genes (281): ABI3BP ACKR1 ACTN1 ADAMTS1 ADAMTS9 ADD3 ADGRG6 ADIRF AKAP12 ANGPT2 ANGPTL2 ANXA2 APLN APOC1 APOD APOLD1 ARL15 ARL4A ARL6IP1 ATF3 ATP13A3 ATP1A1 ATP5F1E BAG3 BGN BTNL9 C1QA C7 CA2 CA4 CALM1 CAV1 CAVIN2 CCDC80 CCL14 CCL2 CCL21 CCL23 CCN2 CD14 CD320 CD36 CDH13 CDKN1A CEACAM1 CEBPB CEBPD CHRDL1 CLDN5 CLU COL15A1 COL18A1 COL3A1 COL4A1 COL4A2 CPE CPXM2 CRHBP CXCL10 CXCL12 CXCL2 CYP1B1 DEPP1 DKK2 DNAJA1 DNAJA4 DNAJB1 DNASE1L3 DOCK5 DUSP23 EDN1 EDNRB EFEMP1 EFNA5 EFNB2 EGR1 EHD3 ELN EMCN EMP3 ENPP2 EPAS1 ESM1 FABP4 FABP5 FAM107A FBLN2 FBLN5 FCN3 FLT1 FN1 FOLH1 FOSB FSTL1 FXYD6 GABRD GADD45B GFUS GJA4 GJA5 GLUL GPIHBP1 GPX3 GYPC HAPLN3 HBA2 HBB HES1 HEXIM1 HEY1 HLA-DPA1 HLA-DQB1 HLA-DRA HLA-DRB1 HSP90AA1 HSP90AB1 HSPA1A HSPA1B HSPA6 HSPA8 HSPB1 HSPD1 HSPE1 HSPG2 HSPH1 HTRA1 ICAM2 ID2 IER5 IFITM1 IFNGR1 IGF1 IGF2 IGFBP3 IGFBP5 IGFBP7 IL1R1 IL33 IL7R INSR INTS6 IRF1 ITGB1 IVNS1ABP JAG1 JUNB KCNE3 KCTD12 KDR LAMA4 LAMB1 LAMC1 LAPTM5 LBH LGALS1 LIFR LIMS1 LRRC1 LTBP4 LYVE1 MAF MCAM MDK MECOM MFAP4 MGP MLEC MMP14 MMRN1 MRC1 MT1E MT1M MT1X MT2A MYO1B NID1 NNMT NPC2 NR2F1 NR2F2 NRP2 NTS NUAK1 NUPR1 OCIAD2 PARD6G PCSK5 PDGFD PDPN PGF PLAT PLPP1 PLPP3 PLVAP POSTN PPA1 PPFIBP1 PPP1R14A PPP1R15A PPP1R2 PRCP PROX1 PRX PTGDS PTPRE PXDN RARRES2 RBP1 RBP7 RELN RGCC RGS16 RPL12 RPL26 RPL3 RPL32 RPL34 RPL7 RPS18 RPS2 RPS6 RPS8 S100A10 S100A4 S100A9 SAT1 SELE SELP SEMA3F SEMA3G SERPINB1 SERPINE2 SERPINI1 SERTAD1 SFTPA1 SFTPA2 SFTPC SLC6A4 SLCO4A1 SLPI SNCG SOST SOX17 SPARC SPP1 SRGN SRP14 STMN1 SULF1 TBX1 TCIM TFF3 TFPI TGFBR3 THSD7A THY1 TIMP1 TM4SF1 TMEM100 TNFRSF10D TNFRSF4 TNFSF10 TP53I11 TPD52L1 TPM1 TSHZ2 TSPAN2 TXNIP TYROBP UBB VCAM1 VCAN VIPR1 VPS35L VSIR VWA1 VWF YWHAH ZC3HAV1 ZFAND2A ZNF385D
Column: mmc5.xlsx-Table_S4-Table_S4_Top_50_differentially_expressed_genes_of_each_EC_subtype_for_multi-cancer
Caption: Supplementary material

Genes (515): A2M ABHD17A ACAP1 ACKR1 ACP5 ACSL1 ACSL4 ACTA2 ACTG2 ADAM28 ADAMTS1 ADCYAP1 ADGRG1 ADGRL4 ADH1B ADIRF ADRB2 AEBP1 AGR2 AIF1 ALOX5 ALOX5AP ANKRD28 ANXA1 APOBEC3G APOC1 APOD APOE APP AQP1 AQP9 AREG ARHGAP18 ARHGAP24 ARHGDIB ARHGEF6 ARL4C ATP1B1 BANK1 BASP1 BATF BCL2A1 BGN BIN2 BIRC3 BLK BMP2K BTG1 BTG2 BTK C11orf96 C19orf33 C1QA C1QB C1QC C1R C1S C1orf162 C3 C5AR1 C7 CALD1 CALHM6 CAPG CAV1 CAVIN2 CAVIN3 CCDC80 CCL17 CCL18 CCL3 CCL4 CCL4L2 CCL5 CCN1 CCN2 CCND3 CCR7 CD14 CD19 CD1C CD1E CD2 CD22 CD24 CD247 CD27 CD37 CD3D CD3E CD3G CD40LG CD52 CD68 CD69 CD7 CD74 CD79A CD79B CD83 CD86 CD8A CD8B CD9 CD96 CEACAM6 CEBPB CFD CHST12 CLDN4 CLDN5 CLEC10A CLEC14A CLEC2D CLIC3 CLU CMC1 CNRIP1 COL18A1 COL1A1 COL1A2 COL3A1 COL4A1 COL4A2 COL5A2 COL6A1 COL6A2 COL6A3 CORO1A COTL1 COX4I2 COXFA4L2 COXFA4L3 CPA3 CPE CPVL CRELD2 CREM CRIP2 CRYAB CSF2RA CSF3R CSRP1 CSRP2 CST3 CST7 CSTB CTHRC1 CTLA4 CTSB CTSD CTSG CTSH CTSK CTSL CTSS CTSW CTSZ CXCL13 CXCL14 CXCL2 CXCL3 CXCL8 CXCR2 CXCR4 CXCR6 CYB5A CYTIP DCN DEPP1 DERL3 DNAJB9 DPT DSTN DUSP2 EEF1B2 EFEMP1 EGFL7 ELF3 EMCN EMP1 ENG ENPP2 EPAS1 EPCAM EREG ERLEC1 ESAM ESM1 ETS1 EVL EZR FABP1 FABP4 FABP7 FBLN1 FBP1 FCER1A FCER1G FCGR2A FCGR2B FCGR3A FCGR3B FCMR FCN1 FCN3 FCRL5 FCRLA FGB FGFBP2 FGG FGL2 FILIP1L FKBP11 FKBP2 FLT1 FN1 FOS FOXP1 FPR1 FRZB FTH1 FTL FXYD2 FXYD3 FXYD5 FYB1 G0S2 GATA2 GCA GIMAP7 GJA4 GLUL GNG11 GNLY GPNMB GPR171 GPR183 GPR65 GPX1 GPX3 GRAP2 GRN GSN GZMA GZMB GZMH GZMK GZMM H2BC12 HCST HDC HERPUD1 HES1 HIGD1B HLA-DMA HLA-DMB HLA-DPA1 HLA-DPB1 HLA-DQA1 HLA-DQA2 HLA-DQB1 HLA-DQB2 HLA-DRA HLA-DRB1 HLA-DRB5 HOPX HPGD HPGDS HSP90B1 HSPG2 HYAL2 ICOS ID1 ID2 ID3 IER3 IFI27 IFI30 IFITM1 IFITM2 IFITM3 IFNG IGFBP3 IGFBP5 IGFBP6 IGFBP7 IGLL5 IGSF6 IL1B IL2RB IL2RG IL32 IL33R IL7R INSR IRF8 ITGB2 ITM2C JAML JCHAIN JSRP1 KIT KLRB1 KLRC1 KLRD1 KLRF1 KRT18 KRT19 KRT7 KRT8 LAG3 LAPTM4A LAPTM5 LCK LCN2 LEPROTL1 LGALS4 LHFPL6 LMO4 LST1 LTB LTC4S LUM LY86 LY9 LYZ MAFB MANF MAOB MAP1B MARCHF1 MARCO MATK MCAM MEF2C MFAP4 MFAP5 MFGE8 MGP MGST1 MMP2 MMP7 MNDA MS4A1 MS4A2 MS4A4A MS4A6A MS4A7 MSR1 MT1G MT1M MUC1 MXD1 MYH11 MYL9 MYLK MZB1 NAMPT NCF1 NCF2 NCOR2 NFKBIA NHERF2 NKG7 NNMT NOTCH3 NPC2 NSMCE1 PBXIP1 PCOLCE PDGFRB PDZK1IP1 PECAM1 PERP PHGR1 PIGR PIK3IP1 PIM2 PKIB PLA2G2A PLAC8 PLAC9 PLAUR PLN PLPP1 PLVAP PODXL POSTN POU2F2 PPP1R14A PRDX4 PRF1 PRSS23 PRSS3 PSAP PTGDS PTGS1 PTGS2 PTPRC PYHIN1 RAC2 RAMP2 RAMP3 RARRES2 RBP7 REG1A RERGL RGS1 RGS10 RGS13 RGS2 RGS5 RHEX RIPOR2 RNASE1 RNASE6 RORA RPL21 RPL39 RPLP2 RPS27 RPS29 RPSA RUNX3 S100A12 S100A14 S100A8 S100A9 S100B S100P S1PR5 SAMD3 SAMSN1 SARAF SDF2L1 SEC11C SELENOM SELENOS SERPINF1 SERPING1 SFRP2 SFRP4 SFTPB SFTPC SGK1 SLC11A1 SLC18A2 SLC25A37 SLC26A2 SLC45A3 SLPI SMIM14 SMIM22 SOCS1 SOD2 SOD3 SORL1 SPARC SPARCL1 SPCS1 SPCS2 SPCS3 SPI1 SPIB SPINK1 SPINT2 SPOCK2 SPON2 SPP1 SPRY1 SRGN SSR3 SSR4 STK4 TACSTD2 TAGLN TCL1A TENT5C TFF1 TFF2 TFF3 THY1 TIGIT TIMP1 TIMP3 TINAGL1 TM4SF1 TNFRSF13B TNFRSF13C TNFRSF17 TNFRSF18 TNFRSF4 TPM1 TPM2 TPSAB1 TPSB2 TSC22D1 TSC22D3 TSPAN8 TXK TYMP TYROBP UBE2J1 VCAN VIM VPREB3 VSIG4 VWA5A VWF WFDC2 XBP1 XCL2 YPEL5 YWHAH
Column: mmc3.xlsx-Table_S2-Table_S2_Top_50_differentially_expressed_genes_of_each_cell_population_for_multi-cancer
Caption: Supplementary material

Paper: PMC9826920
